Paper: PMC9163156
Gene lists read by software from the paper's tables and supplementary files (Rummagene). Names were converted to human gene symbols, whatever the organism studied; row order is not kept.

Column: 41598_2022_13249_MOESM1_ESM.docx-0-Gene
Caption: synthesized by BGI Co., Ltd (China). The primer sequences are shown in Supplementary Table **S1**  Supplementary Information
Genes (28): ACTB, CDX2, CS, DNMT1, DNMT3A, DNMT3B, DNMT3L, FASN, G6PD, GAPDH, HK1, HMBS, IDH2, KLF2, KLF4, KLF5, LDHA, ME1, ME2, MPC1, NANOG, PC, PCK2, PDHB, PKM, POU5F1, PRDM14, SOX2

Column: 41598_2022_13249_MOESM1_ESM.docx-1-Gene_names
Caption: synthesized by BGI Co., Ltd (China). The primer sequences are shown in Supplementary Table **S1**  Supplementary Information
Genes (18): APOA1, CCN2, CDH6, CTNNBIP1, EFNA5, FGF3, FGF8, FOS, FST, FZD1, FZD5, FZD8, ID2, IGF2, LGR4, PTN, SPRY1, WNT5B

Column: 41598_2022_13249_MOESM1_ESM.docx-2-Gene_names
Caption: synthesized by BGI Co., Ltd (China). The primer sequences are shown in Supplementary Table **S1**  Supplementary Information
Genes (18): AKR1A1, ALDOA, ALDOC, CDH1, CLDN3, CLDN7, ENO1, F11R, GAPDH, GPI, IGFBP3, ITGA6, LDHA, MPI, PFKL, PFKP, PGAM1, PGK1
